Paper: PMC7015685
Gene lists read by software from the paper's tables and supplementary files (Rummagene). Names were converted to human gene symbols, whatever the organism studied; row order is not kept.

Column: aax5097.nxml--Gene_name
Caption: and TRPS1, a gene associated with trichorhinophalangeal syndrome (71% in YRI, 75% in MSL; **Table 1**)  Genes harboring a high frequency of archaic segments in the Yoruba and Mende populations.Genes were selected by ranking the union of the set of putative archaic segments by frequency in either the Mende or Yoruba population and selecting the top 10 genes. Genes in bold denote frequencies greater than 50% in the respective populationRP11-286M16.1KCNIP4MTFR2TRPS1RP11-125N22.2HSD17B2NF1KRT18P61MIR125B2
Genes (5): HSD17B2, MTFR2, KCNIP4, TRPS1, NF1
